Paper: PMC11465731
Gene lists read by software from the paper's tables and supplementary files (Rummagene). Names were converted to human gene symbols, whatever the organism studied; row order is not kept.

Column: 12894_2024_1613_MOESM1_ESM.docx-0-Gene_Symbol
Genes (109): ABCA2, ADIPOQ, AGRN, B3GALT4, B3GNT2, B3GNT3, B3GNT4, B3GNT6, B3GNT7, B4GALNT1, B4GALT4, B4GALT5, B4GALT6, B4GAT1, C1GALT1, C1GALT1C1, C20orf173, CD22, CD33, CHST1, CHST2, CHST5, CHST6, CLIP3, CLN6, CMAS, CTSA, EPDR1, FCN1, GALNT1, GALNT10, GALNT11, GALNT12, GALNT13, GALNT14, GALNT15, GALNT16, GALNT17, GALNT18, GALNT2, GALNT3, GALNT4, GALNT5, GALNT6, GALNT7, GALNT8, GALNT9, GALNTL5, GALNTL6, GCNT1, GCNT3, GCNT4, GLB1, GM2A, GNE, GNS, HEXA, HEXB, ITGB8, MAG, NANP, NANS, NEU1, NEU2, NEU3, NEU4, NPL, PSAP, RTN4R, SELE, SELP, SIGLEC10, SIGLEC11, SIGLEC12, SIGLEC14, SIGLEC16, SIGLEC5, SIGLEC6, SIGLEC7, SIGLEC8, SIGLEC9, SIGLECL1, SLC17A1, SLC17A2, SLC17A3, SLC17A4, SLC17A5, SLC35A1, SLC35D2, ST3GAL1, ST3GAL2, ST3GAL3, ST3GAL4, ST3GAL5, ST3GAL6, ST6GAL1, ST6GAL2, ST6GALNAC1, ST6GALNAC2, ST6GALNAC3, ST6GALNAC4, ST6GALNAC5, ST6GALNAC6, ST8SIA1, ST8SIA2, ST8SIA3, ST8SIA4, ST8SIA5, ST8SIA6
